Gene lists read by software from the paper's tables and supplementary files (Rummagene). Names were converted to human gene symbols, whatever the organism studied; row order is not kept.

Genes (2455): ARV1, RBX1, MAPK3, LSM12, SETD7, BMPR2, ZDHHC5, LYRM2, MT-ND4, INSIG1, DEAF1, MCM3AP, BRD3, CLTC, CBX2, NIFK, GUF1, WRNIP1, MAT2B, SRSF3, ARL2BP, SNX19, CDR2, YIF1B, CYB5R3, WSB1, LUC7L, UBE3A, INTS3, SERPINB6, AP3S1, TBC1D15, CCDC86, LIMS1, MTHFD1, ZNF106, ZNF664, RPL10, DIS3L, RNF187, ENAH, GATD3, SERINC3, HNRNPK, GLS, PDXK, ALDOA, ISYNA1, FGFR1, ALDH2, BTG2, ABR, UCP2, RPF1, OCRL, CCNI, TYRO3, PLP2, SEPTIN8, PDS5A, NUDT19, TSG101, CDC42EP1, CDC42BPB, CHCHD2, CDV3, RTN4, HPRT1, GPT2, CKAP5, AP1G1, TRIM65, STEEP1, EI24, DNTTIP1, MAZ, ABCB10, TNKS, UQCRC2, PKN3, FAM3A, ECI1, NUP210, SUCLA2, ZNF395, TUB, ACADM, PPAT, CETN2, TIMM17A, SLC16A10, SIVA1, SOAT1, RYK, EEF1G, SELENOF, VPS51, SLC12A2, BRIP1, MYOM2, ORC3, TSC22D1, ZNF770, RBM4, BAHCC1, IARS2, MRPS23, AK3, UBE2H, CAPN15, DOCK1, GINS1, CDKN1A, SARM1, AGTPBP1, SLC44A1, ATP5PB, MSH6, HYCC1, SUGP2, HS6ST2, UBE2T, DNPH1, CSNK1A1, PRPF4, HIF1A, ANAPC15, JMJD8, FASTKD4, DTD1, CFDP1, AQR, RHNO1, FAM133B, CDK5RAP2, SLC6A8, NSL1, RALGDS, TBC1D4, SFPQ, MAP3K21, FAM120A, BIVM, DHTKD1, AARS1, NUP160, SLC71A2, PCMT1, HSD17B4, MNX1, ZFAND3, KDM1B, COMT, SETDB1, STXBP3, PSMD8, SPECC1L, PIGQ, STX16, FLOT2, POLDIP3, TFDP1, AKAP17A, DAD1, MAPK8IP2, SYNCRIP, SRPK2, MRPL52, CEP85, PPME1, SLC25A1, MT-ATP8, MRPL36, PPIL1, RPS27L, UBFD1, CDK13, CSK, BCL7C, SRI, SLC30A9, CBX5, LLGL1, LSS, NDUFA8, SACS, GMNN, IPO8, PPP1CA, E2F7, FSAF1, FLNA, GRPEL2, USP47, NOMO3, EIF4H, WDR5, KPNA3, KDM3B, COL4A2, CBX3, ME1, CSDE1, SLC1A4, GRB10, AFF4, EMP2, GID8, CEBPG, SRP68, UBA1, ATP11C, RALGPS2, EIF2A, PARP2, MRPL24, SPINDOC, EPHX1, AMD1, ATP6V0E2, MT-ND4L, RFC3, CCND2, SNAP23, ARHGEF2, PIGK, NIPSNAP1, YLPM1, PPIA, SIRT2, SIKE1, UBN1, MRPL11, TAF1, PRMT2, PITRM1, NOB1, ADCY9, RBM10, PSMB1, KIF18B, ANO6, ATP13A2, OBSL1, DLG3, RXRA, AFDN, PYGB, EIF1, CLNS1A, TMEM129, BRD7, TRMT1L, TRIM33, NOL10, NSD3, DARS1, KNL1, PPP1R14C, RNF10, CELF1, TOMM20, PUS7, NDFIP1, AMMECR1, FLYWCH1, ATP5F1C, KNTC1, CLIP1, SDR39U1, IRAK1, COPS4, MPRIP, MPI, SFXN1, TRMT5, ARFIP2, IREB2, DYNC1I2, ANKRD17, WNK1, TMED3, SPART, PSME3IP1, UBL4A, UBE2R2, KIF14, HIPK1, MYO6, PSMD7, MTHFD2, PACSIN2, TPM3, KIF3A, ZCCHC14, MORF4L2, VTA1, SMG1, ARFGEF1, PIP4K2A, SEPHS1, MED14, PRDX4, MGAT5, NCOR1, SERBP1, G3BP1, ANKRD26, LTN1, MRPL16, PGD, SLC25A15, HNRNPC, KIF1A, PHF14, WDR3, MGRN1, DIRAS1, NEDD1, HINT1, RSRC2, UBQLN4, HNRNPL, UNC13B, TLE1, VAPB, INTS8, UBL7, YRDC, UCHL5, SMC6, SUCO, VPS35L, DNAJC5, GNPAT, MAPK9, PANK3, ADGRA3, HSD17B12, CEP350, ESYT2, RAD51C, YTHDF3, EGR1, HNRNPUL2, SRSF4, TTC19, ZNF326, MYO1D, TATDN2, NPIPA1, ARIH1, SEPTIN7, PHF10, ATP5MC3, ATF3, ACIN1, TAX1BP1, SQLE, ZBED4, ITPR2, PSMD10, FBXO11, CNIH4, GOSR1, HCFC1, MT-ATP6, USP33, SNAP29, COX5A, NGDN, MARVELD1, NUDCD3, PPP6C, FAM217B, TUBG1, BROX, TFG, KDM6A, ZNF384, HSF1, BFAR, NUB1, PAGR1, TADA3, AMPD2, COX7B, FASN, NOC4L, GNA12, NUP37, THRAP3, ULK3, LBR, DEK, RHOU, MCUR1, ATP6V0C, RAE1, HEBP2, CHSY1, DHCR7, RUSF1, KIF5B, RPS15A, DIDO1, GSE1, MYO5A, RPS3, DDX54, DCAF8, PRRC1, PPP2R5A, FSCN1, ALDH1A2, PHF6, NPRL3, BIRC6, KANSL1, VEZT, LEMD2, LAMTOR1, C11orf58, SPAG9, BBX, SMAP1, NDUFA6, ATR, USP34, ATP2C1, LRP11, TCOF1, PKN1, EN2, CREB3L2, ACACA, VPS35, STC2, GTF2I, PERP, EP400, WDR33, TXLNG, MT-ND1, CPSF7, NDUFB3, FMR1, HOXB9, DCAF13, ARHGAP21, ZDHHC9, CACYBP, GMPR2, STIP1, TTC4, JAG2, EGR3, MDN1, SFT2D1, CSTF1, CDIPT, PTMS, VARS2, SLC35E2B, FERMT2, FAAP100, MT1X, GNE, TMEM14C, MAPK12, CFL2, JUND, QTRT2, IDH2, FOS, DPYSL2, FAM168A, PPDPF, FAM234A, LAMP2, UTP14A, SREBF2, GLUL, SELENON, DSTN, PLEC, NAA10, ZNF512B, NME4, RPS2, SLC25A23, GNAI3, HAUS6, XRCC6, HNRNPH1, LRRFIP1, SETD1A, YEATS4, MAN2C1, ALDH18A1, WEE1, NARS2, LGMN, SLC39A8, RNF40, CARHSP1, SCAF4, CANX, MTHFD1L, SNX4, SELENOI, CAMKK2, SMO, RB1, RRAGA, SF1, MYCBP2, LTBP1, JAK1, BRCC3, SOCS7, HAUS4, RBM27, UBXN4, SAP130, STAMBP, CEP20, CLASP1, CHD7, NOL7, DEGS1, COX7A2, USP15, OCIAD1, CHTF18, SMC5, CDC5L, PATL1, GPATCH8, NAXE, UBE2Q1, TMEM43, GORASP2, DPYSL3, TTYH3, PPP1R8, CBX1, PTK2, THOC2, PAK1, ACSS1, CCP110, TALDO1, KPNB1, MAFG, BRMS1L, ARPIN, RAB4A, PLXNA2, FLOT1, SHISA2, TXNDC5, ERC1, GTF3C2, FAM216A, ABCA2, IFRD1, B3GALNT2, HDHD5, MRPL3, CAPN2, TRRAP, PKMYT1, HMG20A, DHX40, EML4, CD151, SACK1D, MRS2, RBM26, POLA1, NUP58, TMEM170B, ZYX, GOPC, TAF9B, PRRC2A, NSUN2, POLG, KPNA1, VPS13D, PGM1, BASP1, TAF5L, PPFIA1, SPTBN2, PABPN1, NF2, GART, SEC16A, ADGRL2, DNAJA2, PRC1, ORC2, SNRPG, BTBD2, POLR2A, PSMA4, ADCK2, CENPE, SETD3, ADI1, DIAPH1, ZNF275, GGH, ZNF592, PRRC2C, NSD2, NOP9, PRPF6, RANBP1, NSDHL, WDR90, URB1, METTL26, POGK, SSR2, TUFM, NAA25, RPUSD3, CTCF, NEBL, SUMF2, KIF4A, AGRN, MTR, NBR1, FSTL1, ZC3H15, SCOC, CTDSPL2, CIRBP, ADCY3, NDUFV1, HACD2, AHNAK, ZNF598, NUP98, EIF3F, CREBBP, PEX19, RFC5, RAB11A, EIF4E, OSBP, XBP1, SMAD5, FDPS, RPL7L1, TMED8, ZNF45, IDH1, CDCA7, MT2A, ITFG1, SMARCD2, TAF4, SEPTIN11, ELOB, DHX37, ARRDC4, EPRS1, COPS5, HIP1R, SESN2, TASOR2, PTPRS, ZNF518A, MSL1, BEX4, MAML1, OGFRL1, ALDH1B1, MYEF2, KIDINS220, LARP4B, RTN3, CC2D1B, CASP8AP2, IARS1, COA4, PPP4C, RRP15, TIMP3, CLPB, DLD, RRM1, C2CD5, LRP5, PCNX3, ALDH9A1, ERAL1, TMEM9, VAMP7, CTDSP2, MBNL3, PIAS1, UACA, CAND1, MAPK14, TIMM17B, ZNF687, HDDC2, NRBP1, NOMO2, FREM2, COXFA4, TTC28, HSPE1, SLC9D1, ARHGAP17, API5, PHF3, SLC2A4RG, MON1B, DNAJA3, KLHL23, CTNNAL1, INTS7, MAP3K10, MASTL, DESI1, DDX6, COA6, SSR4, NPDC1, SETD1B, HLCS, RPS6KA3, FN3KRP, RAD23A, GPD2, FDFT1, C1orf198, NEMF, SPRTN, PYGL, SNX3, PHRF1, SNRNP40, DYNLT1, UBE2Z, CASP2, MINDY2, GIT1, SLC7A1, GTPBP1, ERI3, TRAF7, PSPC1, RCN2, HMGCS1, GTF2A2, LONP2, TAB1, ZC3H14, WDR77, HTATSF1, CUL3, PSMA1, MPC2, PREPL, TARS3, SYPL1, SNRPB2, ASCC2, TOX4, LY6E, NUDT4, PLK1, C1orf35, WWTR1, NDUFAB1, NFIB, PHACTR2, SF3B4, SLC23A2, R3HDM2, UBR3, RAB1A, LMBR1, NIPSNAP2, UNC119B, WSB2, RAB18, UBE2K, PSMA7, ACO2, MAD2L2, EBPL, FOCAD, SRGAP2, KDM2B, CIC, TMEM250, METAP1, PHKA1, NUBP2, MTA2, SRRM2, BAG6, MTCH2, MAST2, EXOC4, PPP4R3A, RSU1, MED13, PHKG2, AMZ2, TMEM165, CKAP2, ECI2, SARS1, VAV2, DTL, CDK6, ZNF689, UBTD2, MAN1A1, IFT57, LSM3, RPS13, TAF6, TRIM25, ARID4B, SSBP4, TJP2, FADD, BCL2L13, LATS1, PCNX1, SLAIN1, TAF2, PGRMC1, EIF2AK1, ZNF512, ARHGAP19, MRPL19, SCYL2, TP53, PARP4, ATP11A, HMMR, SAT1, EIF3CL, MYO1B, SMARCB1, FAM91A1, PNPLA2, NDUFB4, SMARCA2, UBE4B, AGAP1, PARN, NDFIP2, AKAP1, LAGE3, FYN, RDX, NRCAM, MT-ND2, RNF20, PALM2AKAP2, SLC39A10, STAT5B, CDH4, CCDC85C, CGGBP1, RBBP7, SMU1, FAR1, LSM14B, CTSZ, CYFIP2, PPIG, DPP3, ZNHIT6, MICALL1, EXOC2, UBE4A, STEAP3, CDC27, KLHL9, PCYT2, GLDC, ARID2, COL2A1, AK4, SIN3B, OSBPL2, SLC41A1, NACC2, PDK3, LRRC41, CD99L2, EGLN1, RCN1, TOMM70, HAPSTR1, NTHL1, APPBP2, CUL5, PJA2, SUCLG1, AGFG1, CSNK1G2, LEPR, SNUPN, NCBP1, LMNB2, TJP1, PPP1R12A, PRORP, PYURF, CTBP1, SRP72, FBXO7, FOXP4, ADH5, CA2, RAI1, PEA15, MRPS15, ERLIN2, PRMT6, BANF1, PSIP1, RC3H2, CHCHD3, MAPK1IP1L, GRK2, UBE2E3, CAD, GRSF1, NAE1, SGCB, LARS1, MPZL1, OAZ1, NUDT21, DYRK1A, NAA35, SOD1, REV3L, ZNF260, ARPC5, MRPS34, WDR75, MAGED1, UTP18, LZIC, ABCA3, ATXN7L3B, GPAA1, UMPS, NELFA, FADS2, SNU13, AMOT, DESI2, DHPS, PPP6R3, MPP1, MLEC, RNF130, PFN2, MKLN1, PTBP3, NUDCD2, BCAP31, DDI2, NSMCE1, DCTN4, DHX8, HINT3, LAP3, MAP7D3, PIKFYVE, JOSD1, CHD6, RPL27, EMD, HIPK2, GOLM2, PHGDH, RTL8C, ACTR2, RBL2, ATRX, SLFN11, CYB5B, GTF2A1, RRP1B, IDH3A, DAB2IP, HMGN2, PTBP1, SPDL1, BCR, BMP7, MLST8, ZNF263, RANBP2, OTULINL, SATB1, AGPAT2, FAM107B, UQCC2, COPA, EHMT2, FUS, E2F4, CYP51A1, ROBO1, NEFL, ACBD6, SPCS2, SCRN1, IPO4, GTF2H3, PDIA6, RPAP1, PXDN, RBM28, FARP2, BRCA1, MOB1A, RPS21, CHORDC1, EFHD2, MIS18A, TSR3, NSD1, BOD1, SLC20A1, HOOK1, LDLR, TTC7B, ZNF638, TUBB2A, GRPEL1, ZZZ3, CDCA4, MMGT1, DHCR24, NDUFB9, ASPM, THADA, VANGL1, MTPAP, SNRPA1, RRN3, RBBP6, CHD8, TNIP1, ITPRID2, ZC3H11A, AMFR, CHTOP, CELF2, RSF1, NAA15, PYCR2, SBDS, MED28, ASPNAT, NFATC2IP, OTUB1, POLD2, NDUFA5, UFL1, GLO1, SCMH1, CTR9, LRBA, TSC22D3, PKN2, AIMP2, CDK12, THOC6, KLHL12, MELK, LSM4, BOLA2B, EP300, VPS26B, USP36, GSPT1, TUBB2B, LCOR, KLHL8, SIPA1L2, DCTN5, PSMD13, YY1AP1, ZNF226, MPST, CLK3, IST1, GPM6B, GTPBP3, TM9SF3, AUTS2, GCSH, PDLIM5, CCNQ, SCYL1, RBM14, SEPTIN9, NAMPT, NUF2, NELFE, DCUN1D5, ZCRB1, CUL4B, ABCE1, SINHCAF, PPP1CB, PHF8, NUP54, TUBA1A, EIF3H, TCEA1, ATMIN, CLPX, ALDH7A1, TCF19, DLAT, NPTX1, LTAP1, ABCB7, POMGNT1, CORO1C, FIGNL1, UBA6, ZMYM3, ABI2, TYSND1, MSI2, VEZF1, DDAH1, BLVRA, QKI, MON2, PPP2R1B, ITM2C, BCORL1, AKAP11, AIFM1, MRPS18B, TIPRL, GANAB, ZNF227, DDX17, SMARCE1, MDH2, FUBP3, TRIM11, STIM1, LYAR, ASH2L, MBTPS1, CDK2, NDUFA13, KDM2A, NOL6, ABL1, GDE1, XPO7, SKIC8, SH2B1, PI4KA, AGL, PINK1, RASEF, PRR14L, GNAS, RPF2, PRELID3B, SCAF8, SMARCD1, ORC6, HAGH, TIAM1, ID4, ARAP1, FBH1, POLR3C, RBPJ, POLR1B, EIF4G3, FKBP10, TPP2, TMOD3, PI4K2B, KDM1A, TLN1, MARCKS, BAG2, MATR3, DNAJB1, KNOP1, PPP4R3B, SALL2, PTPN9, MTDH, ICE2, XRN2, EIF3C, LRP10, BZW2, GTF3C6, PI4KB, RING1, SPON1, TLE3, ZNF451, CDC42, ANOS1, APEX1, PCSK6, SMARCA1, TCAF1, INF2, AP5B1, PTP4A1, SNX17, CCND1, CKAP4, ELAVL1, NUCB2, ALKBH5, MED4, CCNB2, LOC102724594, GTF3A, ARID1A, PTPRK, ABCC4, DCTPP1, RNF41, SF3A2, CPOX, ASH1L, RAB21, SP3, UPF1, CADM1, TRIM24, PSMB5, CALCOCO2, ARCN1, TRAFD1, GNA13, ADAM10, VHL, GDI2, PCMTD2, B4GAT1, PUDP, TMEM263, STUB1, LIG3, RSL1D1, YIF1A, ILF2, LMO4, PPP1R26, ZNF746, UTP25, DIPK1B, EFTUD2, HDAC2, MORC4, FUCA2, LANCL1, COL14A1, TNRC6A, SEC63, UBE2D2, ZMIZ2, CUL4A, CHPT1, PSD3, TOB2, PPP1R10, FEM1B, HNRNPM, RAB11FIP3, IPO5, DCTN3, ZC3H13, DPYSL5, ACAT2, C1orf21, MRPS10, PTPRU, TUT4, MTSS2, AP2A2, PROSER1, UBAP2L, CARS2, SESN3, CCT4, MED10, FMNL2, DLX2, RLIM, AGPAT3, RAD23B, DDX10, FADS1, STK26, USP24, RAD50, OGT, CPNE3, ODF2, BOD1L1, ATG2B, RBM34, FAF2, CPVL, CENPW, UBE2J1, NRDC, METTL17, PCDH19, NEO1, TAOK1, PPP2R5D, ABI1, PDS5B, NUP43, CENPV, ATPAF1, NPTX2, PPP1R15B, SCML2, ANXA6, FNIP2, GSK3A, ADSS2, CDC7, PRDX6, CDC16, AAAS, FBXW11, SRCAP, MAPKAP1, MRPL28, MOV10, TASOR, BAZ1A, TRIP12, ZYG11B, ZFP91, RPN1, PSMA5, CDCA7L, FOXO3, CREBZF, MCC, AGPAT5, USP11, GNL2, VKORC1, TMEM109, FARP1, YWHAH, NENF, SRP54, GARS1, KLC2, NBN, SATB2, FBXO28, E4F1, MT-CO3, TIPIN, KLF6, ADAR, KAT2A, LYPLA1, TMEM94, TYK2, YIPF6, CST3, CLIC4, SLC38A2, PRKCA, FOXF2, SRSF7, VBP1, CNOT11, MAP3K7, RBBP4, FBXO17, GON4L, COL4A1, SBNO1, BCOR, HNRNPD, SRSF9, RAP2C, NADK, HK2, NIBAN2, DNAJC3, PRP4K, CKS2, TOMM6, BRPF3, POMK, FGFRL1, GUCD1, ADD1, GYG1, IGFBP5, HMGXB4, GUK1, ACTN1, PGAP6, ADCY1, NID1, TELO2, GNB2, RBM38, PHKA2, ABHD2, LTBP3, BLTP3A, OGFOD1, TCERG1, TTC13, MRPL21, RB1CC1, PFKP, PPP2R5C, TPR, NANS, PSMD11, PUM2, PRKAR2B, ZNF629, DHX15, TM9SF1, SPRING1, YWHAZ, GSTA4, NKAP, DNM2, SURF4, EME2, TMCO1, CNOT1, CNN3, ZMYM2, RO60, SLC46A1, METTL9, ARPP19, CAPZA2, INSR, TARBP1, ZNF318, ATP1B3, THAP4, NFYC, PUS1, ZDHHC20, SLC7A5, GTF2H5, ARFGAP1, TMX1, HUWE1, EPB41L2, RNF216, MARS1, SAFB, PHKB, HSPA4L, CAMSAP2, GAS6, CHAMP1, NTPCR, FBXO21, PRPS2, NADK2, USO1, EPB41, MAP7D2, MMAB, B4GALT2, FKBP4, RMI2, NME3, SNX9, ARMC6, CRKL, ZFYVE9, MRE11, PUM1, NUMA1, ZC3H7A, XPOT, PNP, ITPK1, ALDH5A1, ANKRD40, KEAP1, CMTM4, ARHGEF6, TEAD1, BTF3L4, WTAP, RRP12, VDAC1, ASF1B, TAGLN2, MECP2, MACF1, SMAD3, ACOT7, TMEM123, AP3D1, ETNK1, EIF3M, MYO9A, SLC7A2, PDHA1, ZER1, ZNF644, PRCP, TBC1D9B, CASC3, MRI1, MAPKAPK2, SNW1, NFE2L2, FANCI, CRNKL1, RAD21, GPC4, ATP8B2, TMEM164, SLBP, HMGB3, PHF2, AK2, RCOR1, ATP5F1E, TMEM132E, TRAM1, FTH1, TMEM97, GLB1L2, RTCA, ABL2, GALNT2, EIF1AX, SND1, PIP5K1A, TMEM59, POLDIP2, CDC14B, NDUFA7, GIGYF2, WASF1, PI4K2A, UBQLN2, HECTD4, SPTBN1, POGLUT3, PRRC2B, PAIP2, PPP2CA, TDG, HPS4, EIF3J, AURKA, PUM3, YTHDF2, SPTLC1, DR1, PLXNB2, DAXX, NCOA5, BEX1, ANKRD28, PLCG1, EPS15, MCM3, HS6ST1, BAIAP2L1, XPC, CTNNA1, SMS, SSRP1, NET1, EHMT1, CARS1, VPS39, STK39, PABPC1, PDIA4, NEDD8, PPIL4, RPUSD1, SRPK1, RBM23, GPSM1, LRRC58, RNF26, RAC3, XAB2, SCML1, TSNAX, PDPK1, IGF1R, POLR1D, PGM2, SF3B1, LRP8, KHNYN, ASNS, C1orf122, GAPVD1, SPTSSA, SLC25A24, LONRF2, COA3, SLC25A10, ARL2, ATXN10, ATP1A3, ABCC1, TENT4A, SERP1, TRAF3, PLRG1, ATP5MC1, PNMA1, ANKRD13B, COL6A1, FBXO3, NFATC3, TRA2A, MAPK1, TMED2, NUS1, MDK, LGR4, POLR3E, POLE3, UCK2, CTNND1, KIF26A, STRBP, PSMC1, TGOLN2, YTHDF1, CHCHD10, KCTD20, SLC3A2, RBSN, POLD3, RTF2, CCNF, PFKFB3, RAP2A, MTAP, TLK2, CMAS, ITM2B, RAD18, SETX, DNM1L, INTS14, PIGS, DHX9, GEMIN5, DYNC2H1, NFYA, FAU, PCM1, TCF25, SCP2, LGALS3BP, SRSF1, MRPL23, ATRAID, FUNDC2, CD276, FNBP4, SPG11, ECPAS, NOMO1, VARS1, SDE2, CCNG1, ATP6AP1, INO80E, ZNF711, RFC1, RIOK1, MRPS33, PODXL, SARS2, NEK7, COPS2, KIAA0319L, LAMA5, OXA1L, YME1L1, MAGOH, FABP5, ZBTB18, SMAP2, ROCK2, RAB1B, STK11, SMG9, RAB6A, FBRS, MRPL9, TAB2, TMEM248, HEATR1, DOCK7, IQGAP1, IVNS1ABP, UBE2D3, CPSF2, FAM89A, DNAJB6, ATP6V0A2, RALGAPB, UBE2I, FAAP20, EXT2, TSN, CACHD1, PEF1, CCNB1IP1, POLA2, PPP2R5E, PRR14, TPD52L2, MBTPS2, NCAPD3, IBTK, CDC73, SMIM13, FAM8A1, RAVER1, CAPN7, AKT3, FAM199X, PMM2, INPPL1, CPSF3, KCTD3, PAICS, NF1, SEPHS2, RRS1, EAF1, RNPS1, MEAF6, CSNK2B, RNF213, SLC39A1, BEX3, RTRAF, STARD7, AEN, VIRMA, ATXN2, IPO13, TAF10, SEC23B, PGAM1, COPG1, XPO6, CEBPE, FNBP1, RALGAPA1, SF3B2, XIAP, TOPBP1, PNMA2, ELK1, PIK3C2A, CHTF8, MED13L, MXRA7, MADD, MSN, DCAF6, CDIP1, PTGES2, RNASEH2B, DCPH1, KDELR2, EML1, SLC31A1, INTS2, FBXO22, ZBTB33, STK40, CAMSAP1, METTL3, JPT2, SLC71A1, KMT2C, ATL2, TSR2, TP53BP2, HMGN1, DENND5A, COPS8, RAB22A, TUBB, SH3GLB1, SRSF8, RAB11B, PRPF19, RELA, CTTN, SRP9, FHL1, PRPS1, THUMPD1, ARFGAP2, MT-ND5, RBMX, RMND5A, RPL12, PAN2, HIRIP3, MAP2K1, COQ8A, XPR1, MMUT, LMNA, KHSRP, CDK2AP1, EEF1A2, CEP170B, PLS3, ATP6AP2, NLN, NCOR2, FUBP1, RAB3GAP1, SKAP2, MYO18A, FAM168B, LRRC47, ZMYM4, DCXR, PTPN13, VKORC1L1, EIF2D, H1-10, CARM1, STMN3, NOP10, RTL8A, ATXN2L, SPIN1, MCM6, KAT7, TTK, MINDY3, CIP2A, OTUD4, APAF1, PSAT1, TAOK2, MTPN, AKIRIN2, GLE1, GRINA, RAB8A, FKBP5, ZNG1A, EZR, CRAMP1, HOXB6, DSP, SDC2, ACTR3, RIF1, WARS1, COQ7, ZNF768, SHMT1, TBL1X, SNX14, ENY2, QSER1, MDC1, NUFIP2, CLCC1, CLIC1, UCKL1, ERH, UTRN, TBC1D16, CBX4, ZDBF2, FOXK2, TSPAN6, TBC1D14, TMEM65, KMT2A, MAP4K4, GOLGB1, CELSR1, CFL1, PGAM5, RPS6KB1, MZT2B, THAP12, WDR1, VRK1, ZNF428, PRPSAP2, SEC23A, BRD1, RNH1, FARSB, FAN1, BTG1, SEC31A, SRSF6, SCFD1, RANBP9, PHC2, PGP, NEK9, PQBP1, NCKAP1, ARPC2, DDX39B, SIGMAR1, RAB7A, USP22, SENP6, HAUS7, MZT2A, PGRMC2, TRAP1, MTMR4, GFPT1, YWHAQ, OSBPL9, IQSEC1, AP1B1, CYC1, TSPAN3, URB2, WLS, NIN, RNGTT, APOBEC3C, GJA1, ASCC3, EIF2S3, SNAP47, METTL13, HNRNPH3, NUSAP1, NT5DC1, PIK3R3, TUBGCP3, IDH3G, SMARCA5, HADH, WDR43, MAD2L1, CERS6, RIOX2, RAB34, CCND3, CYRIB, GCC2, REPS1, CLINT1, TARDBP, NDUFV3, UBR2, EPS15L1, LRPPRC, ARHGEF7, APRT, G6PC3, VMA21, H3-3A, SNX6, GLYR1, PFDN4, MIMS2, ICE1, NCS1, EIF4EBP1, SERPINH1, ANP32A, NUCKS1, NAP1L4, DPF2, WDR36, HAUS1, TMTC1, ELF4, FGFR2, UBE2N, KLC1, RIMS4, PRCC, USP1, ARL6IP1, FOXRED2, CABIN1, MAP2K3, RNPEP, GNAQ, HNRNPA3, DCAF11, UBC, PPP6R2, NRAS, PPP3CA, PAQR4, KATNB1, PAFAH1B2, PKD1, ASPH, PFKL, COX8A, PRKAR1A, CHAF1B, PRKACA, JMJD4, MTMR1, BRD2, NOL11, SLC29A1, THUMPD3, PSMA6, CAPZA1, RFC2, RNF8, UBR7, PARP1, SCAMP2, TBCE, CEP104, PCCB, MFF, RSL24D1, ZC3H7B, HNRNPR, ADIPOR1, E2F3, C6orf89, SYAP1, WASF2, ARID1B, LSM2, MAP4K5, HMGN4, ADD2, BCKDK, LDHA, MBOAT2, URGCP, FBXO9, LAPTM4A, MT-CYB, CDC42BPA, UHRF1, FGFR3, PBX1, PPA2, MARCHF7, CCSAP, DBNDD2, ACBD3, COPB1, AP1S2, CD99, PPP1R7, HNRNPUL1, AHCTF1, VPS52, NPEPPS, ZC3HAV1, MARK3, ARNT, ALCAM, DICER1, POLR3H, PRMT5, COPG2, SYNE2, CUL7, CLCN7, CERK, MRPL49, LARP1, POLR2L, TBC1D10B, SSBP3, CALM2, DDX18, TBX18, PRDX5, TTF2, FLII, RAB14, HSDL2, CD2BP2, XRCC1, INCENP, PREP, PM20D2, DCAF12, UQCRH, KIAA0930, DDIT4, ALG13, TIMMDC1, CCNK, POLE, POLR1A, KIF22, CEP290, LSM8, XPO5, IGFBP2, BCLAF1, GDI1, PLXNA3, IGSF3, MGA, ETFA, RAF1, LMF2, RFLNB, NOTCH2, SIN3A, PIGW, UTP4, PHPT1, POLR3D, TLE5, MXD4, ACLY, COL18A1, MFHAS1, IRF2BP2, DENND4B, COA1, RAB10, UBR5, PDLIM1, ZFR, SPTAN1, PIP4K2B, RBMX2, SLC25A46, GK, CNOT9, ASAP1, PRR13, OLA1, PUF60, MRGBP, DDB1, NDUFC2, BPNT1, KRAS, MAGT1, EXOC5, PSME4, FBXL19, NUP133, DENND11, FBXO5, COTL1, COPB2, CCDC117, CD81, HDGFL3, VASH1, NAA50, AASDHPPT, MTG2, SYNGR2, G6PD, TSPYL1, IDS, MARK2, MMS22L, CAPN1, ACSL4, ZNF207, SDCBP, GLCE, SCAMP4, FOXK1, IQCB1, PRKDC, VEGFA, MMS19, CCT3, MT-CO2, SP1, DDX19A, SART1, TRAPPC10, INAFM2, DZIP1, MT-ND6, RAPGEF1, NDUFS8, RAC1, YDJC, DBI, ZRANB2, NDUFB6, MMADHC, FH, MTOR, CORO1B, MT-CO1, TSPYL2, GNB1, CBR1, KANSL3, RHOT2, SRGAP2C, DRAP1, PSMC3, PIM3, KIF5C, ATIC, DERL1, CAPRIN1, TPD52, NDUFS6, ITSN1, TRIO, DNAJC6, ESD, ANKLE2, NDUFS3, NETO2, SCIN, SHCBP1, SEL1L, IGF2BP3, PRMT3, ZFAND5, TCEA2, TRIM44, JARID2, SEPTIN2, CAB39, SUPT16H, HNRNPLL, DDX42, RNF126, ZBTB10, SPOP, RGP1, PGK1, GMPS, HAX1, STAG2, TMEM33, MEN1, ZBTB44, ARL5B, ASNSD1, AKT1, POLR1F, PICALM, DEPDC1, TRIM27, PABIR2, AIP, HMCES, HMG20B, KDM4B, MGAT4B, RAB2A, MT-ND3, ALG8, RBFOX2, CCDC59, HNRNPU, FAM50A, DST, CSTB, MOB4, ZNF609, BRI3BP, H2AZ2, STX7, MRPL15, GPBP1L1, MAP3K20, YTHDC1, ADRM1, ARAF, CIAPIN1, TIMM44, NR2C2, MRPL10, BTBD1, BICD2, AGK, CHMP3, DYNLL1, TFCP2, EARS2, HECTD1, ANAPC1, MTA1, OSTC, SLC25A5, BAG5, BNIP2, NAT10, RPRD2, ACTMAP, AIDA, TCF20, DARS2, GGA2, ASS1, ATM, DKC1, CEP170, MICU2, USP10, SLC37A4, FGF13, PRMT2IP, NUP153, MCM2, USP7, PDHX, IFNAR1, AXIN1, YARS1, EDEM1, KREMEN1, PDXDC1, GTF3C1, NELFCD, WIZ, SUPT20H, CPT2, EEA1, COG4, RINT1, ANKS6, KIF1B, USP8, XPO1, NUP205, FURIN, ADAM15, TMEM209, OGFR, NONO, DGCR6L, FIP1L1, MORF4L1, CELSR2, LAMA4, PLXNA1, NDUFB10, EXOSC2, VPS4A, GGPS1, GALNT11, LAMC1, SETD5, CYFIP1, USP9X, TRIM26, DHX36, WBP2, NOL9, PLA2G12A, SUDS3, ISOC1, IDI1, ENOPH1, SNRNP48, EIF4G2, ZHX1, UBQLN1, RUVBL1, RABAC1, SMIM30, TSC2, DGKZ, APC, UBIAD1, VPS13A, VTI1B, EEF1E1, GSK3B, TM2D3, TMED10, HMOX2, LPGAT1, HELZ, KCTD5, ACAT1, AKIRIN1, APBB1, TICRR, FBXW2, RAB5A, ARF1, AGO2, FRAT2, ACADSB, ZDHHC16, NDUFAF4, C6orf62, C6orf120, GSR, NSMCE4A, TERF2IP, G3BP2
Column: mmc13.xlsx-Table_S12-DEGs_untreated_cells-Unnamed_9

Genes (175): CYBRD1, FBXO42, SLC16A6, CTRL, FHDC1, SOX6, PNPLA3, PDE5A, HSPA1A, ZNF555, TTC8, MEX3B, UNC13B, SOS2, SLC33A1, RGS9BP, FRRS1L, BMP3, TSGA10, PLXNA4, MVK, ZNF71, SCUBE1, BCL11B, MTHFR, COG3, MEIS2, CDKN2B, MFSD8, ZNF280D, ACVRL1, SYNE3, DPH6, CLDN7, SOAT1, ITPR1, PROK2, LRP1B, TMPRSS2, STS, RIMS1, TLR5, H2BC9, RUNX1, GREM2, TASP1, ZNF737, ARID3B, ZNF264, ALS2CL, EPB41L1, KDM6A, SYT14, SLC38A10, RSPH4A, TECPR2, DNMT3B, POU3F3, STARD9, DEPDC5, CNTNAP1, ZNF695, LRBA, CXCL1, CREB5, EPAS1, NRIP3, KCNQ5, LHX8, ZNF234, MEGF6, HACD4, CNTFR, LIX1, LYPD3, CYBB, NOD1, FOXP4, ADAMTS19, CCDC184, METTL14, NFASC, PRRG2, MEST, ZNF7, VSNL1, HSPA1L, BDNF, SRGAP1, HLA-DOA, ZNF16, UEVLD, KIAA1549L, PTP4A3, FAM110A, PLEKHG3, SHANK2, ABHD15, ADGRA2, JDP2, MAP3K1, CLDN23, AMER2, PPP1R3F, ANK2, HFE, PGBD4, KCTD16, NAB1, GPR173, CFAP418, C14orf132, ZNF782, ZNF615, PRTG, ALG10, CHST4, GBX2, TUBA4A, CLHC1, ALS2, SLC31A2, CBFA2T2, BMP2, TRIM6, ELMO1, ATP2B4, FAM227B, OTUD7B, PTGER2, NTAQ1, B3GALNT1, RGS5, TOM1L2, ZNF652, KCNN1, CACNA1H, ATE1, SUCLA2, GET1, CDK6, VMA22, AMPD3, RHOF, ST3GAL1, KATNIP, NR5A2, ZNF497, ATRNL1, TMEM37, FAM181B, ZCCHC4, PPIL2, CUX2, ADAMTSL5, ACSL6, ENPP5, EID2B, SEMA3F, SYNDIG1, PCDHB2, CDHR3, CHAMP1, COL12A1, DNER, SPARC, SMUG1, DCT, SP5, ARHGAP29, MPP7, TSC1, CASKIN1, HYCC2, TMEM269
Column: mmc18.xlsx-Table_S17-QAPA-Untreated_cells-Unnamed_4
Caption: non-significant. Error bars represent SEM. See also Figures S5 and S6, and Tables S16, **S17**  Table S17. QAPA analysis for alternative cleavage and polyadenylation in untreated HEK293 cells expressing N, related to Figure 6

Genes (174): ZNF71, HSPA1A, ATRNL1, ZNF555, CACNA1H, HSPA1L, CREB5, SUCLA2, SCUBE1, PGBD4, ENPP5, FOXP4, CCDC184, COL12A1, VMA22, NTAQ1, PDE5A, ST3GAL1, BMP3, RGS5, BMP2, DNMT3B, KDM6A, ZNF16, KCTD16, ALS2CL, ZNF7, DNER, PRTG, MAP3K1, ADAMTS19, PTP4A3, ARID3B, CDK6, NR5A2, ZNF497, CXCL1, RSPH4A, NRIP3, TOM1L2, GET1, ABHD15, TRIM6, MPP7, CFAP418, FAM227B, MEX3B, LRBA, LIX1, PPP1R3F, STARD9, STS, MEIS2, TMPRSS2, HYCC2, CBFA2T2, SOAT1, SYNDIG1, CLDN7, CHST4, PCDHB2, MEGF6, RHOF, ADAMTSL5, DPH6, TMEM37, CHAMP1, CUX2, AMPD3, B3GALNT1, SP5, CYBRD1, ZCCHC4, SYNE3, PROK2, SLC16A6, ALS2, CNTNAP1, UEVLD, ZNF264, MVK, TLR5, HFE, ACVRL1, CTRL, POU3F3, FRRS1L, ITPR1, MEST, BDNF, DCT, RGS9BP, GPR173, VSNL1, COG3, ARHGAP29, PPIL2, H2BC9, DEPDC5, GREM2, GBX2, C14orf132, ATE1, JDP2, CLDN23, EID2B, KATNIP, SOS2, ZNF695, AMER2, FAM110A, TUBA4A, NFASC, SEMA3F, MTHFR, ZNF280D, SLC38A10, CLHC1, SRGAP1, TASP1, LYPD3, TTC8, SOX6, CASKIN1, CNTFR, OTUD7B, UNC13B, NOD1, PRRG2, TSGA10, FAM181B, ZNF782, MFSD8, RUNX1, METTL14, HLA-DOA, TSC1, ALG10, KCNQ5, CDHR3, CDKN2B, SLC31A2, FBXO42, PLEKHG3, SMUG1, PLXNA4, LRP1B, SPARC, FHDC1, BCL11B, NAB1, TMEM269, ATP2B4, ZNF234, ADGRA2, KIAA1549L, SLC33A1, TECPR2, LHX8, ANK2, KCNN1, ZNF615, SHANK2, EPB41L1, HACD4, ELMO1, PTGER2, RIMS1, EPAS1, SYT14, PNPLA3, CYBB, ACSL6, ZNF652
Column: mmc18.xlsx-Table_S17-QAPA-Untreated_cells-Unnamed_5

Genes (644): RCC2, THAP5, HPGDS, MCL1, APLP2, PTK2, SNRK, EIF2S3, RUFY3, LBR, PHKA2, DPP6, GORASP2, YTHDF2, CDC50A, FHIT, BAZ2A, CBX5, PHC3, PRRC2A, CELF1, CCT6A, CHAF1A, NBPF20, TGIF2, USP22, EP300, TAF15, TGIF2-RAB5IF, PRPF4, NCKAP1, HNRNPUL2, TWSG1, CLASP2, OAZ1, BRD3, RGL3, SLC22A16, UHRF2, STAT6, PKM, SMOX, TMPRSS11A, AKIRIN2, SLC39A14, ZNF664, MIB1, UGGT1, PSAP, DSCAM, CORO2B, HNRNPH3, SOX4, NUFIP2, RCN2, PRC1, MED13L, NDEL1, HNRNPU, RBM12, PHF20, NCOA3, PLAC8, SQLE, MEX3C, ACOT9, XIAP, MIDN, ABCB1, LUC7L2, KDM4A, CCNT1, USP46, WAC, MTR, CCT5, TSNAX, H1-10, MBD6, HFM1, LARP4B, BTBD1, CCSAP, MYO9A, HEXB, TCF4, ABI2, NLGN4X, DNAH2, CAMKK1, RPS4X, NUP133, CSDE1, PRKN, IARS2, LRMDA, PDHA1, SFPQ, TRIM28, ATP6V1A, SUMO2, SET, NXPE1, DDX46, USP13, CDKN1A, CDH13, RPS20, NFIB, FBN2, FNDC3A, ENAH, MTMR3, ZNF703, RPS12, CENPH, TSBP1, RAPGEF6, NHLRC2, RAPGEF4, SENP5, CPSF6, RB1CC1, NASP, CENPF, CHRM2, AK5, KCTD12, SERBP1, B3GNT5, DUSP3, RBM26, TOB1, HSP90AA1, ATP2B1, HIF1AN, UBXN7, IRS4, H3-3B, RIMS4, ATR, PBX3, ZRANB1, MBNL3, SPTBN1, THADA, NUCLEOLIN, INSR, MCM2, HOXA3, TTC27, OXR1, EIF3A, WDR6, AHNAK, HEATR4, ING3, PATJ, CETN3, AZIN1, SLC6A15, PTP4A1, SPEN, WDFY1, MED1, TAOK1, GUCD1, JADE1, RPSA, ZNF770, DNAJB1, NTM, FEM1B, MTDH, NCAPD2, PTPN14, POLR2M, NRXN3, DEK, PES1, GIT1, MSH6, DDB1, PAWR, ANKRD30BL, PRKDC, PCDH11Y, LSAMP, RAB34, ADGRE3, EPHA7, UBTF, INSYN2A, PABPC4, KIF20B, RGPD1, ITGA4, SRSF2, MCM4, HIPK2, MCTP1, USP14, IBTK, EYS, RRP1B, PTBP3, PTMA, NF2, PUM2, PM20D2, KCNJ3, NUCKS1, LDHB, RHOBTB3, HSP90B1, EIF1AX, INTS2, PANK3, ZNF461, URB2, SPAG16, RBM28, HOXA13, LRRTM4, TTC3, CADPS2, SAMD8, EIF4G1, IRF2BP2, G3BP1, DNAJC9, ANKRD52, RBFOX1, CDC25B, PARP1, RPS6, RBM25, HNRNPAB, SKI, STAU1, IWS1, PPP6R3, BCLAF1, CBX6, UBE2D2, EIF4B, RASGEF1B, C8orf33, ULK4, DNAL1, CDH1, SAFB, TMPO, ABCG1, SLC7A1, RAB11FIP1, CDYL, ATP11B, HOXA10, PLEKHA3, PIN4, EIF5B, CPN2, MPRIP, PDE3A, CDK12, NUP205, LRP1B, GAREM1, HNRNPA2B1, PAICS, KLHL15, NAPB, MSI2, RGS22, NAA50, SF3B3, TXLNA, HNRNPM, SLC26A3, EIF2B5, TOP1, CDH2, ARPP19, HSPA4, RAB3C, CELA2A, TNNI3K, RPS21, PABPC1, TNRC6B, ABL1, SH3TC2, KANSL1L, AGAP1, ZMYND11, PTP4A2, NAP1L4, TMEM260, ZNF711, SLC44A5, ZCWPW2, ZBTB34, TTF2, THRAP3, PRNP, DYNLL2, NHS, AGBL1, CATSPERB, NUDT19, GLO1, TNFRSF10B, UNC5D, MAPK1, TMBIM6, MATR3, WDR82, USP9X, NEDD1, SGCD, ACTB, AGO1, DZIP1, SCD, MFHAS1, BRD4, MEIS2, KPNB1, TUFM, ZNF217, CADM1, JUN, SH3KBP1, ZMYM4, CYLD, RPL19, QKI, TMEM132D, RAD23A, PDLIM3, FOXO3, ZNF460, ID4, DST, SEH1L, SDE2, RPS10, STPG2, PPP2R5A, PRPF8, INSIG1, TLE5, SLC30A10, TSPAN3, SYCP2L, NUP155, CCT4, ABCB5, ACSBG2, HSPD1, SEC62, C7, MRPS6, RNF216, UBE2K, SMC4, RPL3, GPC4, HEATR1, RFLNA, TBL1XR1, LNPEP, LPP, PBRM1, PLXDC2, PAX3, PTMS, SOAT1, TOB2, EDA, LAMB4, TKTL1, AHCY, PRRC2B, KHSRP, RPS16, MLLT1, ZNF516, DDX21, GAS2, REV3L, NRXN1, EXTL3, GPI, FBRSL1, KHDRBS1, PPARGC1A, C6orf89, SELENOW, JUND, TMX3, AEBP2, PBX1, FBXO45, RALYL, SHTN1, TRIM13, DSP, PNMA1, SON, CALU, MDM2, MYH9, HTR2C, LRRFIP1, CSNK1G3, TIPIN, POGZ, HNRNPK, MAZ, ZNF326, FMC1-LUC7L2, ARID4A, CPNE3, PTPN11, MDN1, SMAD5, YY1, RPS24, TSPYL1, NGF, CLIC4, BAZ1A, FSTL4, RPS6KB1, SLC5A3, SMC1A, HNRNPH1, PRRC2C, SLC25A37, DYNC1H1, RPL22, ERC1, SAR1A, CDK2AP1, UBE3C, UBE2D3, RASAL2, SLC27A6, PPM1L, ANGPTL5, TOP2A, TRIB2, RAD21, DNAH17, RAI1, RBMS3, GNAS, TAFA1, TMX4, EPM2AIP1, KMT5A, PRKG1, PRKAA2, MCF2L2, ZFP36L2, C6orf62, PEG10, WAPL, FGF10, SLITRK4, GPR85, EIF5A, CPNE4, MKNK2, CKB, USP4, CANX, FKBP4, HCK, ARID4B, SYNCRIP, EPHA10, PHIP, U2AF2, SETX, DNAJB6, DDI2, TNRC18, MAP1B, ARID1A, ALCAM, INO80D, HDGFL3, MTERF1, NADK2, SLC6A16, ELAVL2, PSAT1, TCF3, HSPA5, ATAD2, PAK2, JPT1, IGF2BP1, IQGAP1, RCAN1, LMNB2, TOMM20, RPS6KA3, CDH18, KCTD15, MYH10, UHMK1, NPAS1, MAP3K15, BRI3BP, MMP26, ANXA6, LARP1, CNOT1, HNRNPR, CARHSP1, SLC25A23, FPGT-TNNI3K, TMEM248, LRPPRC, PKD1L3, KLHL23, HSP90AB1, HDAC2, TMED9, HUWE1, CSMD1, TFAM, MRPS26, BCOR, CSNK1A1, DDX3X, NFIA, BCAS3, SSX2IP, HELLS, MSL1, CDH20, ABCA8, ENSA, MACF1, NOLC1, TICRR, UBA2, NSD1, IPCEF1, EEA1, CTDNEP1, EGR1, TENM2, URI1, LCOR, RC3H2, EIF4G3, LIPN, RAD23B, TSPAN18, SPTAN1, JAZF1, KAT6A, CPNE1, CDKAL1, KMT2B, RPL37, ROCK1, PSME4, PNPLA8, PDCD4, METAP2, RPLP2, GATAD2A, NXN, PALMD, BPNT2, AFF1, ZNF521, TLE6, PMAIP1, SEMA3E, ADARB2, CNBP, ESRRG, GLUL, EEF2, GNB4, CERS4, HMGCS1, MLLT6, LAMB1, B4GALNT2, LCORL, IPO5, NPEPPS, SRRM2, SORBS2, NAP1L1, ZPBP, RANBP9, TIAM2, TNKS2, TIAM1, ZFR, SNTB2, KMT2D, CALM3, STARD7, FAM91A1, AUTS2, ZFP36L1, RASSF8, CDCA2, CDC42BPB, SMC3, ZNF302, SMG1, HDGF, RO60, RPL30, CHD4, FBL, THSD4, NFATC3, NLGN4Y, CDC42SE2, CNTN5, KIF5B, USP33, TPT1, UTP4, EFNB2, NAALADL2, CCDC85C, SUZ12, ATP2A2, SLC4A7, CXorf38
Column: mmc10.xlsx-Table_S9-_G3BP1_iCLIP_in_NaAsO2-Unnamed_7
Caption: GFP-expressing and N-expressing HEK293 cells with or without NaAsO2 treatment (Figure S3C; Tables S8, **S9**)  Table S9. iCLIP peaks of G3BP1 in HEK293 cells treated with sodium arsenite for one hour, related to Figure 4

Genes (273): TBL3, PTBP2, G3BP1, TRIP13, CAPRIN1, RPL10, GAR1, PES1, HNRNPH1, H1-2, H1-3, HSPA9, RPS3, FANCD2, COASY, CLPX, NOLC1, EEF1G, NUP214, UQCRH, SAFB, RPS14, CENPV, RPS25, ATP2A2, RBMX, NUP155, CDK11B, HSP90AA1, RPL17, ATP1B3, GTPBP4, RPLP0, ARL1, HNRNPA2B1, RPL27, NUP133, OAT, SLFN11, AFG3L2, RPL6, ILF3, UBA52, RPL22, IMPDH2, HSPD1, TECR, HSPA8, RPL27A, FXR2, ACTB, ATP5ME, RPS23, PDCD11, TUBB, GRWD1, VDAC2, H2AC14, UQCRFS1, GPX4, TRA2B, NPM1, SYNCRIP, KRT18, HEXA, SLC25A3, H3-3B, ATP5PB, DHX15, SMARCA5, COPA, RPS4X, SLC25A11, HSD17B4, SNRNP200, CDK1, KIF2A, SYNE1, CCT7, PKM, RPS20, EFTUD2, TUBB4B, PARP1, RPS5, H1-10, H2BC21, CTSC, RPS24, RPL35, EIF3C, POLDIP2, WDR36, KPNA6, RPS26, PHGDH, GNAI3, GAPDH, PELP1, COIL, G3BP2, LDHB, AURKB, DDX21, DHX30, RPRD1A, VAPB, STAU1, ALYREF, MTHFD1, SNX6, TRMT10C, HNRNPM, RPS8, STAG2, TUBB6, PAF1, RPL31, DDX3X, CTNND1, FDFT1, TXN, HSP90AB1, SLC25A5, DDX17, IMMT, LSG1, TOP1, GCN1, HLA-A, SLC16A1, COQ8A, ATP5PD, EIF3E, RPS18, DBN1, ALDH3A2, HNRNPUL1, TUBA1B, CSE1L, RPL24, AAAS, NME2, RPN1, FXR1, RRP7A, POLDIP3, USP10, SLC25A6, ATP1A1, NUP62, GFM1, MATR3, EIF2AK2, TMX1, MYH9, CKB, MYBBP1A, SLC25A1, H1-4, ERH, SCAMP3, PRDX1, DDX18, DYNC1H1, NUP54, TFRC, HSPA1B, TPX2, MYH10, XPO1, HSPA6, RAB18, PABPC1, MCMBP, WDR3, NUP93, C1QBP, SLC25A13, VDAC3, RPS15A, NDUFA8, AK3, CDC73, RPL4, LRPAP1, FMR1, DKC1, RACK1, NOP2, RRP1B, CFL1, DDX5, ENO1, HNRNPK, SRSF9, FASN, SRSF7, ATAD3A, PYCR2, COX5A, AGPS, RANBP2, COX4I1, KPNA2, SNRPD3, ATP5MG, MACROH2A1, HNRNPU, MKI67, NUP205, DHX9, H3C14, SRPRA, NUP210, EEF1A1, NUP160, GRN, PABPC4, RPS17, ILF2, RPL23A, NUFIP2, TOP2A, ATP5F1A, RARS1, EEF2, HMGCS1, RPL7L1, PRPF40A, ESYT1, CTR9, JUP, RPS13, IRS4, HNRNPA1, H2AZ2, RPS11, PRPF8, CTSD, GNS, RPS3A, H2BC13, PPIA, PSMC2, SRPRB, PAK4, RRM1, FBL, HNRNPR, SFXN1, VIM, NOL6, CAD, RPS9, AASDHPPT, DSP, RPS6, NXF1, HSPA5, ARPC1A, TUFM, SNRPD1, SEC63, TSLIG3A, RPL18, RPL10A, ATP5PO, HDAC1, RPL15, ARL8B, CSDE1, RPS15
Column: mmc6.xlsx-Table_S5-_G3BP1_N_N_Ar_Specs-Unnamed_2
Caption: with the indicated antibodies. See also Figures S1 and S2A–S2D and Tables S2 and **S5**  Table S5. AP-MS analysis of G3BP1, G3BP2, N and N+ sodium aresenite treatment. Spectral counts of significant interactions, related to Figure 2

Paper: PMC8642831 (part 3 of 8)
